Source: Rummagene, which extracts columns of genes from supplementary tables. Genes are given as human symbols even where the study used another organism, and not in the table's order.

Genes (54): ALDH5A1 ALKBH5 AMACR ANKRD44 ATP6V0A2 C18orf54 CARD9 CCDC137 CCDC157 CIB2 CKAP2 COA6 CYB5R2 DGKQ DNLZ GINM1 GPRC5C GPX7 GRHPR GRK4 GSTM3 HBG1 IDUA IL17RC JAGN1 LRRFIP2 MAEL MANEA MARS2 MCM3AP MMP27 MSH6 NAPRT NDUFS2 OXLD1 PHF10 PTPRN2 RBIS RPL29 RWDD2A S100P SERPINI1 SFXN4 SLC18A1 SLC26A1 SLC45A2 STAT5B SYNGR3 TCF25 TRAPPC4 TUBGCP4 UPK1A VSIG10 WASHC4
Column: pone.0249148.s006.txt--gene
Caption: RPKM vs repeat length for 54 genes in 89 Africans and 373 Europeans.(TXT)  Click here for additional data file

Paper: PMC7993785
